Paper: PMC8311347
Source: Rummagene, which extracts columns of genes from supplementary tables. Genes are given as human symbols even where the study used another organism, and not in the table's order.

Column: fcell-09-708702.nxml--Gene_name
Caption: three proteins, Nup145 has the smallest FG domain, containing 11 FG dipeptides in approximately **2**  The top 15 phenylalanine-glycine (FG)-rich proteins in humansNUP214NUP98TRONUP153POM121POM121BPOM121CFLG2SBSNKRT3KRT2KRT10NUP42KRT76KRT1
Genes (14): FLG2, KRT1, KRT10, KRT2, KRT3, KRT76, NUP153, NUP214, NUP42, NUP98, POM121, POM121C, SBSN, TRO
